Paper: PMC8481922
Gene lists read by software from the paper's tables and supplementary files (Rummagene). Names were converted to human gene symbols, whatever the organism studied; row order is not kept.

Column: Table_2.xlsx-Sheet1-Unnamed_1
Caption: alveolar type I (AT1), alveolar type II (AT2), secretory, squamous, and ciliated (21, 22) (**Table S2**)  Click here for additional data file
Genes (5): SFTPA2, SFTPB, SFTPC, AGTR2, SLC34A2

Column: Table_1.xlsx-Sheet1-Unnamed_2
Caption: in idiopathic pulmonary fibrosis (20). Cell types and their marker genes are described in **Table S1**  Click here for additional data file
Genes (7): FABP4, CD163, SPP1, CXCL3, CCL7, IL1R2, CCL18

Column: Table_1.xlsx-Sheet1-Unnamed_3
Caption: in idiopathic pulmonary fibrosis (20). Cell types and their marker genes are described in **Table S1**  Click here for additional data file
Genes (6): KLRD1, FASLG, GNLY, KIR2DL4, NKG7, KLRB1

Column: Table_1.xlsx-Sheet1-Unnamed_5
Caption: in idiopathic pulmonary fibrosis (20). Cell types and their marker genes are described in **Table S1**  Click here for additional data file
Genes (13): CD8A, FOXP3, CD40LG, TBXT, GZMH, IL7R, CTLA4, IL2RA, LTB, CD70, TNFRSF4, CD8B, GZMK

Column: Table_3.xlsx-FileS1-Table_S3_Excluded_genes_from_the_machine_learning_prediction_model
Caption: defined the set of genes to be excluded in the analysis (32 in total, **Table S3**)  Click here for additional data file
Genes (218): RPS6KA1, IFI6, RPL15, RPS6KA4, RPS24, RPL6, RPS5, IFIH1, RPTOR, RP2, PXK, RPL27, RPL7L1, RPL41, OAS3, MTRF1L, RPL37A, RPL35A, RPS4X, RPS25, IRF7, RP1, RPRD1A, RPL39, RPL32, RPL19, SSBP3, RPP21, RPS6KA6, RPUSD3, RPF1, RPN2, RPS11, RPS3A, RPAP2, MT-ND4L, RPIA, RPEL1, CD74, RPS10-NUDT3, ADAR, OASL, RPL7A, RPL28, RPS27L, IFITM2, RPTN, IFITM1, RPGRIP1, RPA2, SCO2, BCL3, EIF2AK2, RPS6KB2, GBP2, MTR, RPL17, RPS19, RPP38, MT-CYB, RPE, IFIT1, LGALS9, RPL13A, RPL22L1, RPL14, RPS6KB1, IFIT2, MT-ND1, IFIT3, RPL18A, RPS19BP1, RPL30, RPL3L, RPL36AL, RPAIN, MX2, RPS26, RPLP0, HPSE, RTP4, OAS2, HK2, RPH3A, RPGR, RSAD2, RPL5, RPF2, RPRM, RPL4, RPRD1B, RPS6KL1, TLK2, NAMPT, TREX1, MT-ND6, RPS6KA2, RPL12, RPRD2, RPS15, MT-ND2, IRF9, RPS28, RPP25L, RPL8, RPL27A, RPS27A, ISG15, MT-ATP8, MT-ND3, RPS9, RPUSD2, RPS12, RPL26L1, RPS15A, RPS4Y1, PML, RPS6KA3, MT-CO1, TNFRSF10A, RPS6KC1, MTRR, RPL18, ISG20L2, RPL34, RPUSD4, DDX60, MX1, MOV10, RPP30, IFI44L, RPL7, MT-ATP6, RPS17, RPS29, RPA1, RPGRIP1L, RPL36A, RPL22, IFIT5, RPL31, RPSA, MT-CO2, TRIM25, RPS16, RPL38, RPS21, RPS23, IFITM3, RPP14, EHD4, RPL9, MTRF1, RPL39L, RPS2, CCNA1, RPS6, BST2, RPS14, MS4A4A, RPP25, MT-CO3, RPA3, RP9, RPS20, RPL36, MTREX, RPS4Y2, IRF1, RPUSD1, RPLP2, RPA4, RPL3, NUP50, RPL29, ZC3HAV1, RPN1, RPL26, GBP1, RPL23A, RPE65, RPS8, RPP40, RPL37, RPL10, MAP3K14, RPAP1, RPAP3, RPLP1, RPL35, RP1L1, MT-ND4, P2RY6, RPL21, RPRML, RPL11, RPS18, RPS6KA5, RPL23, RPL10A, RPS3, RPL13, OAS1, MT-ND5, RIGI, RPS13, SLC25A28, SLC15A3, RPS27, DDIT4, TRIM5, SUN2, RPH3AL, RPS7, RPL24, RPL17-C18orf32, ISG20, RPS10
